Paper: PMC2741727
Source: Rummagene, which extracts columns of genes from supplementary tables. Genes are given as human symbols even where the study used another organism, and not in the table's order.

Column: v1.xml-Table_2-Gene
Genes (25): AVP, BDNF, CHRM2, CNR1, COMT, CSNK1E, DRD2, DRD4, GABRG2, GAL, HOMER1, HTR1B, HTR3B, MC2R, OPRD1, OPRK1, OPRM1, PDYN, PENK, PER3, POMC, SLC6A3, SLC6A4, TACR3, TPH2
